Paper: PMC8657761
Gene lists read by software from the paper's tables and supplementary files (Rummagene). Names were converted to human gene symbols, whatever the organism studied; row order is not kept.

Column: fgene-12-777931.nxml--Gene_symbol
Caption: AXIN1, and TTN were significantly altered between the high- and low-score subgroups (chi-square test; **Table 1**)  The association of ICI scores with somatic cell variation, where chi-square tests were used to compare statistical differences between high and low ICI score subgroupsCTNNB1TP53AXIN1TTNALBCSMD3LRP1BRYR2ADGRV1APOBHMCN1PCLOCACNA1EABCA13MUC4FAT3CCDC168MUC16RYR1ARID1ASPTA1FLGOBSCNXIRP2USH2A
Genes (25): ABCA13 ADGRV1 ALB APOB ARID1A AXIN1 CACNA1E CSMD3 CTNNB1 FAT3 FLG HMCN1 LRP1B LRTM3 MUC16 MUC4 OBSCN PCLO RYR1 RYR2 SPTA1 TP53 TTN USH2A XIRP2
